Gene lists read by software from the paper's tables and supplementary files (Rummagene). Names were converted to human gene symbols, whatever the organism studied; row order is not kept.

Genes (14): ATR, CDC25A, CDC25C, CHEK1, CLSPN, HUS1, RAD1, RAD17, RAD54B, RAD54L, RAD9A, RBBP8, RPA1, TOPBP1
Column: 41467_2025_62249_MOESM1_ESM.pdf-7-Unnamed_0; 41467_2025_62249_MOESM1_ESM.pdf-8-Unnamed_0

Genes (11): AURKA, FANCG, NRAS, POLD2, POLD3, POLD4, POLE, PTEN, SMARCB1, WRN, XRCC6
Column: 41467_2025_62249_MOESM1_ESM.pdf-7-Unnamed_1; 41467_2025_62249_MOESM1_ESM.pdf-8-Unnamed_1

Genes (11): BLM, CDK12, EME1, FANCF, H2AX, MUS81, RAD51B, RNF168, SETMAR, SMARCA4, XRCC5
Column: 41467_2025_62249_MOESM1_ESM.pdf-7-Unnamed_2; 41467_2025_62249_MOESM1_ESM.pdf-8-Unnamed_2

Genes (11): ARID1B, ARID2, FANCB, FANCC, FANCD2, FANCE, GEN1, KRAS, LIG1, LIG4, XRCC2
Column: 41467_2025_62249_MOESM1_ESM.pdf-7-Unnamed_3; 41467_2025_62249_MOESM1_ESM.pdf-8-Unnamed_3

Genes (10): BRCA2, BRIP1, DCLRE1C, DNA2, EXO1, FANCA, FANCI, FANCL, FANCM, RAD51AP1
Column: 41467_2025_62249_MOESM1_ESM.pdf-7-Unnamed_4; 41467_2025_62249_MOESM1_ESM.pdf-8-Unnamed_4

Genes (8): BARD1, BRCA1, HRAS, MSH3, MSH6, PARP2, PMS2, RECQL
Column: 41467_2025_62249_MOESM1_ESM.pdf-7-Unnamed_5; 41467_2025_62249_MOESM1_ESM.pdf-8-Unnamed_5

Genes (5): BRAF, CCND1, MLH1, MLH3, MSH2
Column: 41467_2025_62249_MOESM1_ESM.pdf-7-Unnamed_6; 41467_2025_62249_MOESM1_ESM.pdf-8-Unnamed_6

Genes (21): HLA-A, HLA-B, HLA-C, HLTF, HUWE1, KMT2B, KMT2C, KRAS, LRRC8A, LRRC8D, MAD2L2, MRE11, PALB2, PARG, PARP1, PAXIP1, PIK3CA, PPP2R1A, PPP2R2A, RAD51B, RAD51C
Column: 41467_2025_62249_MOESM1_ESM.pdf-10-Unnamed_0; 41467_2025_62249_MOESM1_ESM.pdf-11-Unnamed_0

Genes (20): RAD51D, RB1, RIF1, SHLD1, SHLD2, SHLD3, SHPRH, SLC25A40, SLC2A1, SLC31A1, SMARCAL1, SMG7, SMG8, SMG9, SRY, STN1, TEN1, TP53, TP53BP1, ZRANB3
Column: 41467_2025_62249_MOESM1_ESM.pdf-10-Unnamed_1; 41467_2025_62249_MOESM1_ESM.pdf-11-Unnamed_1

Genes (19): B3GAT1, CCR7, CD14, CD19, CD27, CD274, CD38, CD4, CD69, CD8A, CTLA4, FAS, HLA-E, ICOS, KLRC1, NCAM1, PTPRC, PVR, SELL
Column: 41467_2025_62249_MOESM1_ESM.pdf-14-Unnamed_2

Genes (20): B3GAT1, CCR7, CD14, CD19, CD27, CD274, CD38, CD4, CD69, CD8A, CTLA4, FAS, HLA-E, ICOS, KLRC1, NCAM1, PTPRC, PVR, SELL, TIGIT
Column: 41467_2025_62249_MOESM1_ESM.pdf-15-Unnamed_2

Paper: PMC12316918
